Gene lists read by software from the paper's tables and supplementary files (Rummagene). Names were converted to human gene symbols, whatever the organism studied; row order is not kept.

Genes (8): ADAM12 ANGPTL2 C22orf23 COL4A1 GAPDH IFT122 PDE7B SEMA6C
Column: v1.xml-Table_2-List_of_Bio-Rad_ddPCR_Assays_and_Associated_IDs; v1.xml-Table_2-Unnamed_1

Genes (19): ACTN1 ANP32A ASH1L BAX C18orf32 COG7 CYB5D2 GJC1 HEXA MBD3 PCYOX1 PIP4P1 PPP1R21 SDCBP SRSF2 SVIL TENT5A TTC9C UBE3C
Column: v1.xml-Table_4-Unnamed_1

Genes (7): ADAM12 ANGPTL2 C22orf23 COL4A1 IFT122 PDE7B SEMA6C
Column: v1.xml-Table_6-Differentially_Expressed_POAG_Risk-Associated_Genes

Genes (5): ADAM12 ANGPTL2 COL4A1 PDE7B SEMA6C
Column: v1.xml-Table_7-Comparison_of_Fold_Change_from_RNA-Seq_and_ddPCR_Validation

Paper: PMC11531998
